Paper: PMC3898003
Gene lists read by software from the paper's tables and supplementary files (Rummagene). Names were converted to human gene symbols, whatever the organism studied; row order is not kept.

Column: 1471-2164-15-24-S3.pdf-0-Gene_Symbol
Caption: genes which were differentially regulated between small and large healthy follicles (758 probe sets, **3**)  Additional file 3: Table S1The total number of probe sets (758) which were 3-fold differentially regulated with a Benjamini-Hochberg FDR multiple correction of P < 0.05 between large and small healthy follicles listed in alphabetical order by gene symbol  Click here for file
Genes (10): ABAT, ABCB1, ABCC8, ABLIM1, ACBD5, ACE2, ACSS2, ACTA1, ADAM10, ADAM12

Column: 1471-2164-15-24-S3.pdf-1-ADAM9
Genes (10): ADAM9, ADAMTS4, ADNP, AFF1, AHCYL2, AKAP8L, AKR1B1, AKR1C3, AMIGO2, COQ8A

Column: 1471-2164-15-24-S3.pdf-2-ANAPC5
Genes (12): ANGPT2, ANGPTL2, ANKRD10, ANKRD12, AP1S2, AP2B1, AP3B2, AP3S2, APBB2, APC, APOA1, APOA2

Column: 1471-2164-15-24-S3.pdf-3-AQP1
Genes (9): ARFGAP3, ARHGAP17, ARHGAP18, ARHGEF3, ARHGEF6, ARPC1B, ATP13A3, ATP6V1A, B3GALT2

Column: 1471-2164-15-24-S3.pdf-4-B3GALT2
Genes (11): ADGRB2, BANK1, BCAS3, BCL2L2, BEX2, BMP2K, BMPR1A, BMPR2, BRWD1, BRWD3, BTBD7

Column: 1471-2164-15-24-S3.pdf-5-Btnl1
Genes (11): BZW1, BZW2, CA14, CA8, CANX, CAPRIN2, CARTPT, ECRG4, MOSMO, SUCO, TMEM254

Column: 1471-2164-15-24-S3.pdf-6-CCDC3
Genes (11): CCM2, CDH11, CDH2, CDK13, CHCHD10, CHD1, CHST10, CITED1, CITED2, CLGN, CLIC4

Column: 1471-2164-15-24-S3.pdf-7-CLTC
Genes (7): CLU, CMTM8, COL16A1, COL4A1, COLEC11, COPZ1, CPD

Column: 1471-2164-15-24-S3.pdf-8-CPD
Genes (9): CPD, CPEB1, CPEB4, CPNE8, CREB3L2, CSDE1, CSPG4, CTR9, CTSB

Column: 1471-2164-15-24-S3.pdf-9-CUL1
Genes (8): CUL3, CYBB, CYCS, CYP11A1, CYP19A1, CYP2C19, DACT1, DDO

Column: 1471-2164-15-24-S3.pdf-10-DDX26B
Genes (10): DDX46, DERL1, DICER1, DKK3, DPYD, DPYSL2, DTNA, ECE1, EDEM2, INTS6L

Column: 1471-2164-15-24-S3.pdf-11-EFNA5
Genes (11): AGO2, AGO3, EFNA5, EIF4EBP1, EIF4G3, EIF4H, EMX2, ENPP1, EPHA1, EPHX1, ERRFI1

Column: 1471-2164-15-24-S3.pdf-12-EXOC3L4
Genes (9): F2R, F2RL1, F2RL2, F3, FAF2, FAM114A1, FAM174B, FBXL20, HYCC2

Column: 1471-2164-15-24-S3.pdf-13-FDFT1
Genes (11): FERMT2, FEZ1, FGFR2, FHL2, FICD, FKBP9, FOS, FOXP2, FXYD6, GABARAPL1, GADD45B

Column: 1471-2164-15-24-S3.pdf-14-GALNT13
Genes (11): C5AR2, GALNT13, GATM, GDI1, GLG1, GNA11, GOLGA4, GPR173, GPR88, GPS2, GPX3

Column: 1471-2164-15-24-S3.pdf-15-GRK5
Genes (12): GUCA1A, HECTD1, HELZ, HERPUD1, HES1, HLA-A, HM13, HMGXB3, HMOX1, HNRNPLL, LARGE2, SLC71A2

Column: 1471-2164-15-24-S3.pdf-16-HOPX
Genes (10): HSD3B2, HSP90AA1, HUWE1, ID2, ID3, IDH3A, IER3, IFI30, IGFBP4, IGFBP6

Column: 1471-2164-15-24-S3.pdf-17-IHH
Genes (11): BLTP1, IL20RA, IL33, IL4R, IL6R, INHBA, INSIG2, IREB2, ITGB5, JAKMIP1, JARID2

Column: 1471-2164-15-24-S3.pdf-18-KIAA2026
Genes (9): KIRREL1, KIT, KLF6, KLHL28, LAMA1, LAMC2, LARGE1, LGALS3BP, P3H2

Column: 1471-2164-15-24-S3.pdf-19-LHCGR
Genes (9): ADGRL2, LHCGR, LHFPL2, LIMA1, LINGO2, LRIG3, LRP8, LRRC1, LRRC17

Column: 1471-2164-15-24-S3.pdf-20-LRRC2
Genes (10): LTF, LUC7L3, MAL2, MAN1A1, MAOA, MAP2K4, MAPK6, MARCHF5, MARCHF6, ME3

Column: 1471-2164-15-24-S3.pdf-21-ME3
Genes (10): KMT2E, MED24, MEST, MFAP2, MGARP, MIA3, MICU1, MLEC, MMD, MMP16

Column: 1471-2164-15-24-S3.pdf-22-MPP5
Genes (11): MPV17L2, MRAP, MS4A8, MSX1, MTPN, MTR, MYC, MYCBP2, MYO10, MYO1B, MYO1D

Column: 1471-2164-15-24-S3.pdf-23-MZB1
Genes (10): NALCN, NCEH1, NCOR1, NDRG3, NDRG4, NEDD9, NINJ1, NISCH, NMI, NOL3

Column: 1471-2164-15-24-S3.pdf-24-NOSTRIN
Genes (10): NOTCH1, NPNT, NPR3, NR5A2, NRP1, NT5E, NUP210, NUP85, OBSL1, ODF2L

Column: 1471-2164-15-24-S3.pdf-25-OPTN
Genes (10): OPTN, OSBPL8, PAPSS2, PARD3B, PBRM1, PCOLCE, PDCD4, PDGFC, PDLIM1, PDLIM4

Column: 1471-2164-15-24-S3.pdf-26-PDP1
Genes (11): PDPK1, PDSS1, PFKFB3, PFKM, PGR, PHF3, PHGDH, PIGS, PIK3R1, PIP4K2A, PLAT

Column: 1471-2164-15-24-S3.pdf-27-PLD1
Genes (10): PLEKHA2, PLEKHB2, PLEKHG1, PLEKHH3, PLPP3, PLXNB2, PLXNC1, PNISR, POR, PPM1K

Column: 1471-2164-15-24-S3.pdf-28-PPM1K
Genes (12): PPM1K, PPP2R5E, PRPF38B, PRSS23, PRSS35, PSAP, PSMD4, PTGFR, PTGS2, PTHLH, PTP4A2, PTPN11

Column: 1471-2164-15-24-S3.pdf-29-PTPN13
Genes (9): PTPRN2, PYGL, QSOX1, R3HCC1, RAB7A, RAD50, RASA2, RASL11B, RBFOX2

Column: 1471-2164-15-24-S3.pdf-30-RBM25
Genes (9): RBM5, RCAN3, RCN3, RDH11, RENBP, RGN, RHBDD2, RNASEK, RNF128

Column: 1471-2164-15-24-S3.pdf-31-RNF144B
Genes (9): RNF20, RNF213, ROBO1, ROBO2, ROCK1, RPRM, RSRC2, RYK, RYR2

Column: 1471-2164-15-24-S3.pdf-32-RYR2
Genes (11): SAFB2, SASH1, SCD5, SCG2, SCYL2, SDC2, SEC63, SEL1L3, SEMA6A, SEMA6D, SEPTIN4

Column: 1471-2164-15-24-S3.pdf-33-SERPINA5
Genes (11): SF3B1, SFRP4, SGSH, SH3GL2, SHISA2, SLC25A12, SLC25A28, SLC26A11, SLC27A3, SLC39A8, SLC40A1

Column: 1471-2164-15-24-S3.pdf-34-SLC5A11
Genes (11): SLC5A11, SLITRK2, SLMAP, SNTB2, SNX31, SPG7, SPOCK2, STAC3, STAR, STARD10, STBD1

Column: 1471-2164-15-24-S3.pdf-35-STIM1
Genes (10): STRA6, SUSD4, SVOPL, SYNCRIP, TACC1, TBC1D5, TBCEL, TET2, TFCP2, TFR2

Column: 1471-2164-15-24-S3.pdf-36-TGIF1
Genes (7): TGIF1, THBS3, TIA1, TIMP1, TIMP2, TM2D1, TM9SF4

Column: 1471-2164-15-24-S3.pdf-37-TM9SF4
Genes (10): CLTRN, TIPE3, TMEM176A, TMEM176B, TMEM47, TMEM50B, TMIGD2, TNFAIP2, TNFAIP6, TNPO1

Column: 1471-2164-15-24-S3.pdf-38-TNS3
Genes (12): TOB1, TOPORS, TOX, TPR, TRIB2, TRIM2, TRIM25, TSPAN2, TSPAN9, TTC3, TTLL3, TTN

Column: 1471-2164-15-24-S3.pdf-39-TXNIP
Genes (10): BLTP3B, UBQLN1, UBR1, UBR3, UGCG, USHBP1, USP4, USP7, UTP6, VCAM1

Column: 1471-2164-15-24-S3.pdf-40-VCAN
Genes (10): NSD3, VWA1, WDFY4, XRN2, YPEL5, ZBTB33, ZNF24, ZNF292, ZNF317, ZNF462

Column: 1471-2164-15-24.pdf-2-Gene_symbol
Genes (35): ARHGAP17, ARHGAP18, CDK13, CLTRN, COL4A1, CSPG4, EFNA5, F2R, F3, GOLGA4, GRK5, HSP90AA1, IFI30, IGFBP4, IL4R, IL6R, ITGB5, LHCGR, LIMA1, LRP8, MYO1B, NR5A2, OPTN, PALS1, PTGFR, PTHLH, RASA2, ROBO2, SEMA6D, SLMAP, SPOCK2, TBCEL, TNFAIP6, TPR, VCAM1

Column: 1471-2164-15-24.pdf-2-Gene_symbol_1
Genes (31): ABLIM1, ADGRL2, ANAPC5, CCM2, CDH11, COL16A1, COLEC11, DKK3, F2RL1, FERMT2, GABARAPL1, INHBA, LAMA1, LGALS3BP, MLEC, NPR3, PCOLCE, PGR, PLXNB2, PLXNC1, RYK, SCYL2, SH3GL2, SLITRK2, STRA6, TACC1, TIPE3, TNS3, TOPORS, TRIB2, TTLL3

Column: 1471-2164-15-24.pdf-2-Gene_symbol_2
Genes (28): ADGRB2, ARPC1B, BMPR1A, BMPR2, CLGN, CLTC, GPR173, GPR88, HELZ, IGFBP6, NINJ1, NRP1, OSBPL8, P3H2, PARD3B, RAB7A, RAD50, ROBO1, ROCK1, SCG2, SDC2, SEMA6A, THBS3, TM2D1, TSPAN2, TSPAN9, UBQLN1, VCAN

Column: 1471-2164-15-24.pdf-3-TMEM47
Genes (38): ACE2, ADAM12, ADAM9, AFF1, AP2B1, APOA2, BZW1, CHD1, CPD, CPEB4, CSDE1, ECE1, EIF4EBP1, EIF4G3, FOXP2, ID2, ID3, MTPN, NMI, NOL3, NOTCH1, NSD3, PLAT, PLEKHA2, PLEKHH3, PRSS23, RBM25, SERPINA5, SF3B1, SLC25A28, SLC39A8, SLC5A11, TIMP2, TOB1, TOX, USP7, UTP6, ZNF292

Column: 1471-2164-15-24.pdf-3-FKBP9
Genes (33): ADAM10, AGO2, ANKRD10, BRWD1, CANX, CITED1, CITED2, COPZ1, DDX46, DICER1, FAF2, FBXL20, GPS2, HERPUD1, HMGXB3, JARID2, LUC7L3, MARCHF5, MED24, MICU1, MYCBP2, NOSTRIN, PNISR, RNASEK, RNF20, SEC63, STAR, SYNCRIP, TFCP2, TFR2, TTC3, UBR3, ZNF462

Column: 1471-2164-15-24.pdf-4-SLC27A3
Genes (40): ABCB1, AHCYL2, ARFGAP3, ATP6V1A, B3GALT2, BCAS3, BEX2, CYBB, CYP11A1, CYP19A1, DACT1, DTNA, FAM114A1, GADD45B, HSD3B2, IDH3A, INTS6L, KLHL28, LHFPL2, MAPK6, ME3, MIA3, MS4A8, NDRG4, NT5E, OBSL1, PDPK1, PDSS1, PIGS, PIK3R1, PPM1K, PYGL, RGN, RNF213, RRBP1, RSRC2, SAFB2, SLC40A1, TNPO1, USHBP1

Column: 1471-2164-15-24.pdf-4-SLC26A11
Genes (37): ACBD5, ACSS2, AMIGO2, AP1S2, AP3S2, APC, ARHGEF3, ARHGEF6, BMP2K, CUL3, DPYD, DPYSL2, ERRFI1, FDFT1, FICD, LRIG3, MAP2K4, MTR, NDRG3, PDCD4, PFKM, PLD1, PLPP3, POR, PSAP, PSMD4, PTPN13, QSOX1, RHBDD2, SCD5, SGSH, TET2, TM9SF4, TMEM176A, TMEM176B, UGCG, WDFY4

Column: 1471-2164-15-24.pdf-4-NUP85
Genes (36): ANKRD12, APOA1, BCL2L2, BRWD3, CA8, CHCHD10, CHST10, CLTC, CUL1, CYCS, EDEM2, GLG1, GNA11, GPX3, HECTD1, IER3, INSIG2, KIRREL1, KMT2E, LARGE1, MAOA, MRAP, NCEH1, NISCH, PDP1, PIP4K2A, PPP2R5E, PTP4A2, PTPN11, RDH11, SLC71A2, SNTB2, STBD1, STIM1, TMEM50B, XRN2

Column: 1471-2164-15-24.pdf-5-LINGO2
Genes (7): BTBD7, ODF2L, PDLIM4, R3HCC1, RCAN3, RNF144B, TXNIP

Column: 1471-2164-15-24.pdf-5-AKAP8L
Genes (7): BLTP3B, FAM174B, HYCC2, LRRC2, RCN3, SUSD4, YPEL5

Column: 1471-2164-15-24.pdf-5-MGARP
Genes (5): MPV17L2, PHF3, TBC1D5, VWA1, ZBTB33

Column: 1471-2164-15-24.pdf-7-Gene_symbol
Genes (31): AKR1B1, ANGPT2, AP3B2, CA14, CARTPT, CLU, CPEB1, FEZ1, FGFR2, GALNT13, GATM, HOPX, IHH, JAKMIP1, KIT, LAMC2, MEST, MMP16, MYC, NALCN, NEDD9, PAPSS2, PDGFC, RASL11B, RPRM, RYR2, SEPTIN4, SNX31, SVOPL, TGIF1, TNFAIP2

Column: 1471-2164-15-24.pdf-7-Gene_symbol_1
Genes (28): ABCC8, CDH2, CMTM8, COL1A1, COQ8A, DDO, ENPP1, EPHA1, FHL2, FOS, GUCA1A, HES1, HLA-A, HMOX1, IL20RA, IL33, LTF, MAN1A1, MFAP2, MYO10, NUP210, PHGDH, PRSS35, PTPRN2, RENBP, SASH1, SHISA2, STARD10

Column: 1471-2164-15-24.pdf-7-Gene_symbol_2
Genes (23): ABAT, ACTA1, AKR1C3, ANGPTL2, APBB2, AQP1, BANK1, C5AR2, CYP2C19, EMX2, EPHX1, F2RL2, FXYD6, LARGE2, MSX1, MYO1D, MZB1, NPNT, PFKFB3, PTGS2, SFRP4, TRIM2, ZP3
